Gene lists read by software from the paper's tables and supplementary files (Rummagene). Names were converted to human gene symbols, whatever the organism studied; row order is not kept.

Genes (7): AKT1S1, AURKA, BRAF, MAPK1, MLST8, SOCS1, SOCS3
Column: 12885_2020_Article_7285.nxml--SOCS
Caption: As SOCS**1**  Genes that negatively correlate with SOCS1 and/or SOCS3 and their impact on patient survival. * High expression predicts better survival, for all others poor survivalSOCS1PIK3R1*SOCS3AKT1S1MLST8AURKAMAP 3 K4SOCS1,SOCS3BRAFMAPK1

Paper: PMC7433106
